Source: Rummagene, which extracts columns of genes from supplementary tables. Genes are given as human symbols even where the study used another organism, and not in the table's order.

Genes (14): CARHSP1, ISG20, GNL1, SPATS2L, PABPC3, LSM12, CTIF, TTF2, FBXO17, APOBEC3F, PNRC2, ANG, RDM1, KHNYN
Column: fcell-08-588368.nxml--Gene
Caption: To evaluate the prognostic roles of these RBPs in glioma patients, univariate Cox regression (**Table 2**)  Coeffients and univariate Cox regression analysis of 14 RBP genesCTIFGNL1ANGAPOBEC3FCARHSP1FBXO17ISG20KHNYNLSM12PABPC3PNRC2RDM1SPATS2LTTF2

Paper: PMC7901892
